Source: Rummagene, which extracts columns of genes from supplementary tables. Genes are given as human symbols even where the study used another organism, and not in the table's order.

Genes (24): ACTB ACTR3 EIF2S3 EIF4E FLNA FLNB FLNC GNG12 HSPA9 IQGAP1 MYH9 PPP2CA PSMB1 PSMD11 PSMD13 PSMD9 RPL11 RPL3 RPL9 RPS2 RPS6 SKP1 TLN1 USO1
Column: OMCL2020-2468986.nxml--Change_of_redox_state
Caption: pathway, which represented protein synthesis, cellular structure and communication, and protein ubiquitin-proteasome-mediated degradation, respectively (**Table 1**)  Ingenuity Pathway Analysis (IPA) that indicated proteins whose redox states were restored by the Slc7a11 overexpression were enriched in pathways of protein turnover and cytoskeleton signaling. The top 3 most significant enriched pathways were protein synthesis pathway, protein ubiquitin-proteasome-mediated degradation pathway, and actin cytoskeleton signaling/integrin-linked kinase (ILK) signaling. Some proteins contained more than 1 redox-sensitive Cys residue. Some Cys residues became more oxidized with aging while others became more reducedOxidizedEIF4ERPL3RPL9RPL11RPS2RPS6ACTBEIF2S3ACTR3FLNAMYH9TLN1CVSCLPGQRVVAPTISSPVCQEQLVEAGRAGALQCSPSDVYTKFLNBACIPQSFTVDSSKPPP2CAQITQVYGFYDECLRGNG12IQGAP1FLNCPSMD9PSMD11PSMD13SKP1HSPA9PSMB1USO1

Paper: PMC7298344
